Source: Rummagene, which extracts columns of genes from supplementary tables. Genes are given as human symbols even where the study used another organism, and not in the table's order.

Genes (10): NDUFS6, EEF1A1, ERCC1, RAD51C, MCM3, PSMD14, NDUFA11, CETN2, POLR2G, PAM
Column: btag726_supplementary_data.pdf-78-Gene

Genes (10): CRADD, UBR7, MAD2L2, PFKP, SSRP1, EXOSC1, GRPEL1, TMEM205, GNG10, F3
Column: btag726_supplementary_data.pdf-78-Gene_1

Genes (9): CDKN1A, LGALS9, SLC2A3, NAPRT, TIMP1, UBC, IFI6, HLA-DRB5, KLF6
Column: btag726_supplementary_data.pdf-80-Gene

Genes (10): PLIN2, IRF7, FOS, ISG15, NPM1, BAX, SHISA5, SLBP, GBP2, POLR2G
Column: btag726_supplementary_data.pdf-80-Gene_1

Paper: PMC13680098
